Paper: PMC6299145
Gene lists read by software from the paper's tables and supplementary files (Rummagene). Names were converted to human gene symbols, whatever the organism studied; row order is not kept.

Column: mmc2.xlsx-Business_Source_Complete-Data_Source
Caption: Search strategy
Genes (19): RPS29 RPS27 HTR1E RPS21 RPS13 RPS19 RPS20 RPS18 RPS5 FAU RPS26 RPS24 RPS25 RPS15 RPS23 RPS17 RPS28 RPS16 PSMD1

Column: mmc2.xlsx-PsycINFO-Data_Source
Caption: Search strategy
Genes (17): PSMD1 RPS25 RPS21 RPS24 RPS29 RPS17 RPS20 RPS16 RPS13 RPS5 RPS19 RPS23 RPS28 RPS26 RPS18 RPS15 RPS27
